Paper: PMC13730523
Gene lists read by software from the paper's tables and supplementary files (Rummagene). Names were converted to human gene symbols, whatever the organism studied; row order is not kept.

Column: v1.xml-Table_1-Gene_name
Genes (33): HNRNPA2B1, MATR3, NEK1, HNRNPA1, CAV1, TAF15, TIA1, SIGMAR1, PFN1, SETX, CHCHD10, ATXN2, ALS2, FUS, KIF5A, ANG, SQSTM1, FIG4, CCNF, CHMP2B, OPTN, ANXA11, TBK1, TUBA4A, UBQLN2, ACSL5, LGALS1, TARDBP, SOD1, C9orf72, VAPB, VCP, SPG11

Column: elife-111349-supp1.xlsx-ALS-RAP_tested_antibodies-Gene
Genes (32): CAV1, ACSL5, ANXA11, PFN1, OPTN, SPG11, SOD1, TAF15, ANG, HNRNPA2B1, UBQLN2, FUS, FIG4, CHMP2B, VAPB, TARDBP, ATXN2, LGALS1, VCP, ALS2, TIA1, SETX, CHCHD10, TBK1, SIGMAR1, C9orf72, HNRNPA1, TUBA4A, MATR3, NEK1, SQSTM1, CCNF

Column: elife-111349-supp2.xlsx-Sheet1-Antigen
Genes (5): MATR3, ANXA11, OPTN, PFN1, VCP
